Paper: PMC12874205
Source: Rummagene, which extracts columns of genes from supplementary tables. Genes are given as human symbols even where the study used another organism, and not in the table's order.

Column: ac5c05944_si_002.xlsx-S1a-Unnamed_1
Genes (494): POFUT3 UGT1A10 LRFN1 TM2D3 PCDH9 CADM4 SLC15A4 TMED7 MCOLN1 SORL1 ALCAM CEACAM1 ADAM15 FGB DGCR2 ANO6 SERPINE2 PCDHGB2 ITGA5 KIRREL1 EGFR NCR3LG1 TGOLN2 CSF2RA HGSNAT SLC46A1 SEMA4D TMEM67 ENPP1 LRP1 EFCAB14 LRP10 TMEM106B PDIA3 CDH4 OSTM1 PLXNB1 GCNT3 SIAE COL12A1 TXNDC5 COL6A1 LRP11 PLOD1 ATP6AP1 PACC1 CELSR1 PLPP1 TTYH3 PTPRH EDA2R TMEM132A TFPI PLXNA1 ADGRG2 SLC29A2 CLU THBS1 PLA2R1 SDK1 SCARA5 FUCA1 PPT1 SVEP1 A4GALT SPINT2 QSOX1 GPC1 ITGA6 CELSR2 ANGPTL4 PLOD3 NID2 NXPE3 EXTL3 DMBT1 PLXNB2 THSD7A P2RX4 L1CAM IL17RC CD302 GOLIM4 PLOD2 MPPE1 HSPG2 ARSK HFE SEZ6L2 GINM1 AHSG LAMB2 ADGRG6 SLC12A6 MERTK NTRK3 FAS ECM1 CELSR3 OGN NOMO2 GOLM2 SDK2 TNFSF12 COL7A1 GNPTAB GXYLT1 CANT1 ABCA1 EOGT IFNAR2 CD63 CTSA B4GAT1 FST FCGBP STC1 EXT1 MAN2B1 LAMA3 CD109 RNF149 SLC22A3 ASPH ICAM1 TMED4 ANTXR1 TSPAN13 PECAM1 FAM234A NRP1 PLAU IDS CD276 SIDT2 TSPAN15 MICB NUP210 TPP1 ALPL DSG2 MAN2A2 PTPRF MPZL1 CTSF ITGA2 MAN2A1 ECE1 LTBR MUC5B ITGB4 GALNT1 TNFRSF19 WNT5A PIEZO1 POMK TMEM181 CILP HSP90B1 NRP2 CEMIP2 CD55 CLDND1 CRTAP PIGS PLTP NTN4 MET SLC1A5 NT5E LRRC8A TNFRSF21 PRCP DISP1 CCDC126 PSAP CD59 NFASC FUCA2 ADAM10 CD58 RCN1 SIRPA BMPER GLT8D1 SEMA3A B3GALT6 CNTN1 FSTL1 B3GNT2 GGT1 CD46 KIAA0319L TMEM87A PGAP6 CACNG6 NPR3 PCDHGC3 MGAT5B NOP56 GFRA2 MFGE8 TPBG PTPRG VASN CLPTM1L CRIM1 LDLR EPHA2 CPM PTGFRN CADM1 TMTC3 VSIR LARGE2 MST1R IFNGR1 ANPEP IGSF8 ERO1A PTPRK LSAMP ABCA2 GFRA1 AMIGO2 EFNA5 PAPPA CEACAM7 HYOU1 LIPH UST KIAA0319 PVR TNFRSF11A RFNG SLC2A13 CTSD DCBLD2 DPEP1 PLAUR CDH6 LAMP1 SLITRK6 NOX1 SLC12A9 PLPP3 DCBLD1 CSGALNACT1 MILR1 CP GLA NOTCH3 FGFRL1 FAT1 SERPINI1 ASPN APOH APLP2 COLGALT1 FAT4 PLXND1 LRFN3 IL6ST CFH ST8SIA4 ATP1B3 EXTL2 PTPRM NAGLU LRP8 MRC2 CHST3 CHST12 CTSL BMP1 IL17RA CALU PCDHAC2 FN1 BSG ADAM22 NBL1 B4GALT3 JKAMP LNPEP TFPI2 SCARB2 VLDLR SLC29A1 FGFR1 LGALS3BP CDCP1 ITGB5 TM9SF3 MELTF SUSD2 NEU1 RARRES1 ENTPD7 CD44 LMBRD1 PLD3 PTPRJ ATRN EFNA3 ASAH1 FBLN1 MUC16 DSC3 IFNAR1 ENTPD1 HEG1 ADGRE5 GUSB ST3GAL4 GLG1 MGAT5 ADGRE2 RAET1G P4HTM FAM234B CTSC PTK7 FGFR2 QSOX2 PLBD2 MUC5AC ERLIN1 CD47 ANGPTL6 CLMP ERBB2 MEGF9 SLC39A6 NEO1 DPP4 SUMF1 ITGA1 CSF1 VWA7 LGR4 GBA1 LRP5 CD70 PCDHA12 LAMB1 GRN TWSG1 TIMP1 IGF2R SLCO3A1 TSPAN6 IGSF3 TM9SF1 VCAN PTPRS ADGRA3 CDH19 SLC4A7 ITGA3 GLMP CSPG5 LAMC1 RNF13 LCN2 ERMP1 NECTIN1 SLC39A10 NOTCH1 CACNA2D1 ST3GAL1 ITGAV IGFBP3 GAA EFNB3 MGAT4B INSR LOC102724197 ADGRF4 LAMA5 TMED9 BTN3A3 RTN4R LIPA KIAA1549 MLH3 VSIG10L THSD4 IGF1R GAL3ST1 PCYOX1 NRCAM ITGA11 GCNT2 GOLM1 THY1 NAGA UNC5D GALNT5 AGRN TSPAN3 BCAM MCAM PCDHGB1 PRSS23 TENM3 SLC7A1 CHSY1 CD82 PCDHA4 SEMA4C CNNM2 PLPP2 NPC1 SLC39A14 PIGN FSTL3 LRFN2 PLA2G15 TMEM248 FBN2 NAGPA GPNMB ACP2 TMEM179B PCSK5 BST1 PLXNA3 CD40 IL10RB SERPINH1 PRNP TFRC ASGR1 APMAP LTBP4 TLR3 SMO CXADR LAMP3 HLA-A MBTPS2 PCDH7 GCNT1 LRP12 C1orf159 ITGB1 GGH ICOSLG ERBB3 ADAM17 EPHB2 PDGFRL GALNT18 HPX P3H1 NCSTN NPTX1 OSMR VSIG10 QPCT CPD NPTN PODXL2 CD22 CPVL CLN5 MEGF8 CHST7 P4HA1 SLC3A2 ADGRL2 TYRO3 SLC2A1 GALNT11 SEMA4G C20orf173 PPIB CEACAM5 FBN1 LAMP2 JAG1 BPNT2 PLXNC1 THBD SLC44A2 DKK3 SCAP CDH17 GNS FGFR4 GLB1 MICA M6PR

Column: ac5c05944_si_002.xlsx-S1b-Unnamed_1
Genes (469): RAET1L ITGA1 CACNG6 SDK1 FBN2 CD55 NOMO2 PLD3 ITGA2 CCN2 SSR2 STC1 SLC17A5 NEO1 PLXNB1 OGN ITGB4 CLCN5 TSPAN6 COLGALT1 IGSF8 PIGB CNTN1 CPD SLC7A1 EXTL3 PGAP6 SLC39A6 SLC1A5 TMED9 SLC12A6 ADAMTS15 SORL1 CTSF LINGO2 GFRA1 LDLR HGSNAT CD82 NOTCH3 CDCP1 ITGB6 PTPRK CXADR INSR SLC29A1 ATP1B3 LSAMP P3H1 SLC2A13 WNT5B IGFL1 PLXNB2 CD40 PODXL2 TNFAIP6 NCLN SEZ6L2 ITGA5 NAGLU AHSG ITPR1 MEGF9 ADAM10 ADGRF4 LRFN3 NBL1 DNER EXT2 THBD GABRA5 LRRC4B NPTN SLC44A2 ADAM19 PCYOX1 PDIA3 LOC102724197 TMEM87A ITGB3 CALU TOR1AIP2 PCDHGB5 GCNT2 ECE1 MFAP3L ITGA11 TNFRSF19 FBLN1 ANPEP COL18A1 PON2 THSD4 ASAH1 IL6ST NRP2 TGFB1 HSP90B1 BTN3A3 NCR3LG1 MEGF8 CTSC CLDN12 CPM CDH4 CLDND1 MPZL1 KIRREL1 PIGN LAMA5 LAMP1 ST3GAL1 ANTXR1 CD109 BCAM SIRPA LNPEP THBS1 GREM1 LAMB2 EFCAB14 EPHA2 EGFR MICA EOGT TMEM181 SEMA3C HFE M6PR ERBB2 JAG1 ITGA3 C1orf159 IFNGR1 PCDHA12 AMIGO2 TSPAN3 MET GOLM2 CLU EXT1 CLSTN2 ABCA1 STT3B RNF13 NAGPA PTPRJ MAN2A2 DCBLD1 CANT1 ATRN TMEM248 LAMP2 TTYH3 KIAA0319 IL17RA FBN1 B4GAT1 KIRREL3 LRP4 CADM1 CEMIP2 PLBD2 BPNT2 QSOX2 IGSF9 PRSS23 GLT8D1 CSPG5 MBTPS2 ACP2 CD63 ADGRE5 CASD1 MAN2B1 LAMC1 NCSTN PRNP IFNAR1 NRCAM GALNT5 TFPI2 PPIB LTBP4 PLA2G15 GALNT1 MPPE1 NPTXR EXTL2 CHST7 NTRK3 MAN2A1 GALNT11 GGT1 SERPINE2 COCH ANGPTL6 UNC5D ASPH B3GNT2 BACE2 TYRO3 ADGRA3 LRP5 NID2 RTN4R THSD7A QPCT ADAM15 CCDC126 GAA GLB1 CNNM2 CLN5 GNS TMEM106B LRRC8E NPR3 LIPA EPHB2 GPC1 CHSY1 PIGS CD276 FGFR1 P4HA2 LARGE2 RNF149 PLPP2 SLCO3A1 BST1 FGFRL1 HPX MRC2 FSTL1 FAM171A1 CHST12 SLC15A4 LRRN2 TSPAN13 PLPP1 P2RX4 PTPRF CRTAP SLC2A1 PLOD1 PLAU HYOU1 ENTPD4 KIAA0319L SPRING1 LAMA3 BMPR2 SCAP PLXNA3 PLTP CSGALNACT1 COL5A1 SEMA4D BSG PIGG VCAN SLC22A5 ST8SIA4 SPINT2 APMAP GDF6 THY1 ALCAM TM9SF1 LAMP3 LAMB1 FAM174B FUCA2 OSMR IGFBP3 TPP1 PTK7 PLOD3 ADAM22 CTSD TIMP1 SIDT2 PACC1 FKBP10 IGSF3 ITGA6 IL13RA1 CELSR1 TMEM106C LTBR LRFN1 AGRN HSPG2 CD47 TMEFF1 CADM4 HEG1 LMBRD1 CTSA CACNA2D1 IGF1R PTPRG FAM171A2 TMEM132A SMO FAP PPT1 CD70 CHST3 ENTPD7 MMP28 LRP10 SLC12A9 SLC39A14 PLOD2 NPTX1 B3GALT6 RCN1 RAET1G TMED7 GXYLT2 FAM234A CD59 NTN1 MDGA1 NEU1 CDH19 PAPPA TMTC3 MERTK GCNT3 SLC22A3 NXPE3 MCOLN1 ECM1 FSTL3 CD274 PCDHGC3 CDH17 NFASC VSTM4 SLC4A7 CLMP IL10RB COL7A1 PCDHGB1 GOLIM4 IL17RD VSIG10 NT5E PIEZO1 IFNAR2 IL4R SPPL2A CDH6 TENM3 ADORA1 FAT3 PTTG1IP F3 ADGRG6 NPC1 IKBIP B4GALT3 GALNT18 ITGAV PLXND1 MGAT5 DSC2 NECTIN1 PVR BMP1 DGCR2 LRP8 PSAP SCARB2 LRP11 SORCS2 MFGE8 CELSR2 SIL1 WNT5A QSOX1 ARSK CRLF1 ITGB1 GLMP SLC46A1 GAL3ST1 ANO6 MGAT5B GNPTAB FN1 SIAE PTGFRN GOLM1 SLC39A10 OSTM1 PTPRM TPBG ATP1B1 MILR1 PLXNA1 SUN2 ADAM17 CHST6 IGF2R CILP WNT11 GINM1 LGALS3BP LRP1 TNFRSF10D ACKR3 ENPP4 GBA1 TGOLN2 ATP6AP1 SLIT3 ASPN GLG1 CNNM4 ANGPTL4 LIF SEMA3A FAT1 ITGA4 LIFR GRN GABBR2 PTPRS CHST10 SLC3A2 TENM2 FAM234B SDK2 TM9SF3 ITGB5 ABCA2 FAS TMEM179B MICB PCDHGB2 DSG2 L1CAM ADAM23 SEMA4C LRRC8A CTSL FRAS1 MCAM TNFRSF1A FGFR4 RXYLT1 MST1R UGT1A10 PDGFRL TFRC CD44 NRP1 CD58 PCDH9 BMPER GLA DCBLD2 RFNG EFNB2 P4HA1

Column: ac5c05944_si_002.xlsx-S1c-Unnamed_1
Genes (501): LNPEP PLXNA2 PIEZO1 ASPH TENM1 TIMP1 PTK7 FUCA2 COQ9 MBTPS2 IGFBP3 TLR1 NEU1 APLP2 SUSD2 TMEM219 IL10RB ERBB2 P4HA1 IL17RC ADGRE5 ITGAV MGAT5 FGFR2 IGSF1 GPC1 CSGALNACT1 NID2 CD59 CPA4 CDH17 CELSR1 GLMP VSIG10 PTGS2 CDH6 TMEM106C PPT1 LTBR SLC2A13 QSOX2 CTSL GALNT1 LAMA5 CDH13 NPTN GCNT3 TMED9 GUSB WNT5A RFNG LRRC8A RNF149 ACP2 PGAP6 IL4R TMED4 LGALS3BP VNN2 SLC12A6 SUMF1 TSPAN3 PCDHGC3 EPHB2 THSD4 FN1 TM9SF1 SORL1 MST1R IL1RAP NECTIN1 MSLN NLGN4X GRN PCDH7 CHST3 LAMP2 GPR107 TPBG NOTCH1 SLC39A10 MPZL2 SEMA4C ATP1B3 NAGA ITGA5 FAS SPINT2 CRIM1 MASP1 CPM PRSS21 LGMN TENM2 ANPEP CANT1 BSG AXL PCDH18 CDC50A LAMA4 NAGLU PCDHA12 IGF2R ANGPT1 TMEM179B ADGRL2 GLCE IFNGR1 PLOD2 FBLN1 PLOD1 ADAM10 B3GALNT1 C1orf159 PVR ITGB6 ALCAM ABCA1 ATRN NAGPA EXTL3 GAA GXYLT2 TXNDC5 VTN PLD5 LRP5 LAMB2 DISP1 GNPTAB DSG3 CD40 ERO1A EPCAM LOC102724197 QSOX1 A4GALT FSTL1 SLC22A5 FAP ADGRG6 OGN SLITRK6 ITGA11 GLA AHSG GLB1 CD44 ASAH1 ANTXR1 PTTG1IP DSG2 DGCR2 CD276 TTYH3 TPP1 HLA-C SLC43A3 BPNT2 CD109 CELSR3 LAMP3 CLU UGT1A5 CD47 LAMC1 NPTX1 SLC39A14 FAM234A SLC9D1 TFPI NCLN PRNP FKBP10 PRCP CRELD2 MRC2 TTC17 TWSG1 BMP1 ATP6AP1 NOTCH3 PDIA3 SERPINE2 PLXNB1 FOLR1 NBL1 CNNM2 SIAE PIGS DUOX1 PCYOX1 TNFRSF11A GGT5 AREG UNC5B PACC1 SLC15A4 S1PR1 ICOSLG PTPRM LAMB3 RYK PTGFRN PLXNA3 SLC3A2 RNASET2 PLA2R1 TIMP3 MAN2A1 CPQ ADGRA3 NOMO2 CPD ABCC3 TLR3 SCNN1A CRTAP OSTM1 PSAP HSPG2 RXYLT1 CNNM4 NRP1 HYOU1 EPHA1 GOLM1 SLC1A5 PTPRS ATP1B1 ULBP2 TNC IL6ST EFNB1 SCARB2 GLT8D1 GLG1 ERVMER34-1 ECM1 CTSA GBA1 SCAP ERMAP IGSF3 PODXL2 SUSD5 MPZL1 CTSD ITGB8 IGF1R CD70 LRFN1 GGT1 KIAA0319L TMEM87A MEGF8 CELSR2 GM2A LOX P4HTM FAT2 EXTL2 PCDHGB2 LMBRD1 BTN3A3 HPSE ST3GAL4 UGGT2 ADGRE2 PCDH9 SDK2 CLN5 LY6K MFGE8 EFNA3 ITGA4 TM2D3 FAM234B FAT1 LRP11 SIGLEC6 LRP12 TSPAN13 CSPG5 CD82 TACSTD2 HSP90B1 SIDT2 GALNT3 BST1 FBN2 SEMA3F LSAMP COL12A1 SEZ6L2 MICB COL6A1 ITGA2 CNTN3 TNFRSF9 MAN2B1 CD164L2 PLOD3 SERPINI1 LAMB1 PLXNB2 TMEM43 TGOLN2 CPVL SLC44A2 PTPRK PLA2G15 ARSK NAALADL2 ALPP CD55 NT5E L1CAM GOLM2 SEL1L CTSF CD1D COLGALT1 ADGRG2 MIA3 TOR4A CALU FUCA1 KIRREL1 TSPAN6 CREG1 LAMP1 EPHA2 LRP1 IFNAR2 PLTP PECAM1 MAN2B2 RNF13 GDF15 CEMIP2 POMK ABCA2 OSMR CLMP CLDND1 ITPR1 SIRPA SIL1 NRP2 GXYLT1 ANGPTL4 PLAU DCBLD2 LRRC8E EFCAB14 CCDC126 ITGA6 RAET1G SCNN1B FAT4 SLC11A2 TMEM181 APMAP TMEM67 PPIB PLPP2 TSPAN8 SUN2 ECE1 AGRN JAG1 EXT2 MILR1 SLCO2A1 GALNT11 THSD7A SLC29A1 TNFRSF10D SULF2 PLXDC2 TMEM132A CADM4 ECM2 LRP8 EGFR CHST12 VSIG10L LAMA3 DNER PLXNA1 TM9SF3 EOGT TFRC PBXIP1 GNS SLC39A6 F3 MICA ARSB THBS1 SLC7A1 CDCP1 P3H1 JKAMP ST3GAL1 IFNAR1 PLBD2 NCSTN POGLUT1 TMEM106B PLD3 P2RX4 SLC46A1 CADM1 PTPRF SLC4A7 CTSC MME EFNB3 CHST7 IL17RA SDC1 TFPI2 TNFRSF1A IGSF8 HEG1 MPPE1 MET NRCAM ADAM15 THBD GOLIM4 BTD RCN1 HGSNAT FBN1 NCR3LG1 ADAMTSL4 HPX PTPRJ CLCA2 NPR3 TENM3 RTN4R PTPRG LDLR PCDHGB5 IKBIP TSPAN1 CLPTM1L NEO1 ITGB5 ENTPD7 CNTN1 SLIT2 ITGB1 PCDHGA10 B3GALT6 EFNB2 DCBLD1 CXADR KIAA1549 CILP FGFRL1 INSR CTBS VCAN NPC1 PANX1 M6PR ITGB4 B4GALT3 CD58 MAN2A2 CACNA2D1 PLAT ITGA1 LRP10 P4HA2 ACVR2A CP COL7A1 SLC6A15 SPPL2B UST PKD1 LIPA CSF1 ITGA3 KIAA0319 FGFR3 CRELD1 MMP28 ASPN FGFR1 FKBP7 F5 ADAM17 RAET1L

Column: ac5c05944_si_002.xlsx-S1d-Unnamed_1
Genes (377): PTGFRN CELSR2 SLC3A2 QSOX2 PRSS23 PLXNB2 NAGA CHST3 TMEM106C TFRC NECTIN1 KIAA0319 ITGB1 ATP6AP1 IKBIP CTSF SULF2 IL4R LIPA MAN2B1 EPHA2 TMUB1 GLMP PRKCSH LRP5 SIDT1 CANT1 MET PLOD3 SLC46A1 PTPRK NOTCH1 SDK2 HSPG2 DSC2 ANO6 ARSK IGF2R KIAA0319L TMEM181 CALU MME SLC44A1 FUCA2 CTBS ITGB5 IFNGR1 PTPRG CD109 LAMP2 LCN2 BMPER TMEM26 GNS LAMA3 WFS1 FAS CSF1 TFPI2 NOMO2 NBL1 PLOD1 FAT2 ERBB3 CASD1 THBS1 ATP1B1 CLU SEMA3E DSC3 PCDHA11 ASAH1 CD58 SEMA3C B4GALT3 DSG3 RNASET2 LGALS3BP CDH3 FAM234B CADM1 RFNG SEZ6L2 ANPEP F3 JAG1 CRELD2 ST3GAL1 IGSF8 GLG1 SLC29A2 ACE INSR TMEM178B ERBB2 DPP4 MFGE8 NID2 TMEM87B PTPRJ TIMP1 MPZL2 PLXNB1 RAET1G NRCAM ABCA1 ATRN ITGA3 SYPL1 GINM1 FAM234A CHST12 CXADR EFNA3 HYOU1 PLXNA2 TM2D3 IGSF3 TM9SF3 TSPAN15 IFNAR1 MUC5B GLA GAA RET CELSR3 PSAP GDF15 ADGRE5 GOLM1 THBD DGCR2 DSG2 NAGLU TPP1 LARGE1 CSGALNACT1 GPC1 BPIFB1 PTK7 ADAMTS19 CNNM4 PPIB BTN3A3 GBA1 ST6GALNAC2 NEO1 IGSF9 SEMA4D UST CTSD GFRA2 ANTXR1 ATP6V0A2 PCDHGC3 CDC50B PTPRS ABCA2 ECM1 EOGT APLP2 POGLUT1 SORL1 P3H1 TNC CPD ADAM15 BPNT2 PGAP6 MEGF8 KIRREL1 CD55 MAN2A1 RNF13 PLD3 TTYH3 SLC7A1 GRN CD82 LAMB1 APMAP MAN1A1 KIT EPHB2 SLC29A1 ALCAM SUMF1 LRP1 CTSC PLOD2 P2RX4 CREG1 MBTPS2 PIEZO1 AMOT ICAM1 SLC39A14 CPM PLXNA1 P4HA2 FUCA1 ATP1B3 ADAM17 EFCAB14 CELSR1 TMPRSS2 CD44 M6PR EFNA1 FAM171A2 GUSB NCLN FAT1 TMEM87A ABCC3 CD63 CP LAMB3 GFRA1 GLCE ENTPD4 ADGRA3 GOLM2 BCAM TACSTD2 PCDHGB1 CDH13 ATP6V0E1 CNNM2 ECE1 SLC44A2 LMBRD1 NTN1 CD47 LNPEP PIGS SPPL2A TNFRSF1A ITGA6 MRC2 LTBR PDGFRL SCARB2 VASN SDK1 VSIG10 PTPRF PRNP HPX ITGA2 SIAE NOTCH2 TM9SF1 IL6ST LAMP3 MAN2A2 PDIA3 IGF1R MPZL1 LAMA5 NCAM2 LRIG1 SLC15A4 PLBD2 L1CAM TSPAN3 ITPR1 LAMP1 SIDT2 TSPAN1 EGFR PCDHA6 EFNB2 ACP2 RAET1L ENPP4 ADAM10 CTSL QSOX1 SLC11A2 SLC22A5 PODXL2 ST3GAL4 CDCP1 SIL1 SLC6A14 OSTM1 CTSA SERPINH1 PPT1 ICOSLG TSPAN6 SPPL2B FUT4 PCDHGB5 ITGB6 P4HTM MICA TXNDC5 ACKR3 CEACAM5 FREM2 GLT8D1 FGFRL1 TSPAN13 ELAPOR1 PTPRH RNF149 LAMC1 UNC5B SLC39A10 NRP1 MGAT5 THSD4 ITGA5 ADGRG6 B3GALT6 CD59 CNTN1 ENPP5 PLXND1 JKAMP TGFB1 EXTL3 NPC1 EPCAM CLN5 FNDC10 ENTPD7 TGOLN2 PLPP2 AGRN GLB1 NCSTN TMEM179B KLK11 GALNT3 SPINT2 B3GALNT1 TMEM67 EFNB3 SLC39A6 BTD CADM4 PLXNA3 SLC1A5 FGFR2 ERMP1 CSPG5 TLR2 EPHA1 MIA3 PLTP ITGAV DCBLD1 GNPTAB FN1 ERO1A BSG PLA2G15 HSP90B1 APOD TPBG MAN2B2 NOTCH3 CD276 ERLIN1 ENPP1 PCDHGB2 TMEM132A GALNT18 CEMIP2 LAMB2 AHSG CRELD1 LRP11 GGT1

Column: ac5c05944_si_002.xlsx-S1e-Unnamed_1
Genes (413): MFGE8 SLC15A4 TSPAN13 HSP90B1 B4GAT1 DCBLD1 MST1R ECM1 NPC1 SEMA4C CD63 BCAM CLDND1 C4B RNASET2 CLDN12 ICAM2 CACNA2D1 TNFRSF9 HYOU1 ITGB1 PLXNA3 B3GALNT1 SEMA3C CD22 ERBB2 THBD TMUB1 GGT5 ERLIN1 CLPTM1 SDK1 RXYLT1 ADAMTS15 MRC2 ERO1A GNPTAB WNT5A CD40 SIAE GLB1 LOC102724197 SORCS2 FSTL1 COL6A1 CHST7 PTK7 LAMB1 CLN5 PTPRS FN1 LAMB3 CDH4 MERTK ICAM1 ITGA2 SIL1 MIA3 LGALS3BP CD55 GXYLT1 POGLUT1 B3GALT6 FAM234B ITGB4 SLC29A2 RCN1 PLBD2 NAGLU LRP12 TYRO3 F3 ITGAV DPP4 ITGB5 SEMA4D ADGRL2 ADGRF5 AREG TM9SF3 CSF2RA ICAM5 MCAM PPIB PODXL2 GALNT3 EMC1 TSPAN6 BSG GLT8D1 CTBS TMEM106C PTGFRN ITGA1 CNNM4 KIRREL1 SUN2 IL17RC OSMR NEO1 FUCA2 APLP2 TFPI2 ASAH1 KIAA0319L ENPP1 PLXND1 MELTF CADM4 S1PR1 GLG1 ACP2 VSIG10 BTD FUCA1 ALCAM ATP1B1 FAT4 P3H1 PCDHGB2 CD274 GLA OS9 P4HTM JAG1 LAMB2 TLR2 GALNT5 LCN2 FOLR1 PIGN CPM PRNP LIFR GALNT18 CLPTM1L GLMP MPZL2 LRP10 CHST12 PRCP PPT1 BMP4 EFCAB14 MAN2A1 FGFR1 CTSF LAMA4 IFNAR1 C1orf159 PTPRJ ECE1 P2RX4 PSAP CEMIP2 GOLM2 POFUT3 CRIM1 PLAU MAN2B1 ENTPD7 GGT1 HEG1 C2 P4HA1 SERPINH1 EOGT ADAM8 EPHB2 FAM234A TACSTD2 THSD4 GALNT11 TNFRSF10D LAMP3 TMEM179B TTYH3 CD109 OSTM1 MET LRRN1 GPC1 MBTPS2 PTX3 NID2 PIEZO1 A4GALT CSF1 PIGS GUSB TWSG1 SLC3A2 CTSD SEZ6L2 MDGA1 EPHA2 PLXNA2 SORL1 CD44 CHST3 PLA2G15 CRELD1 PTPRG RAET1G ABCA2 ITGA3 AXL TNFRSF11B IL10RB GPNMB PLD3 ADAM9 SIDT2 CEMIP GRN PLPP2 DGCR2 SLC4A7 IL6ST LRRC8A PLAUR SERPINE2 CALU UGT8 SLC44A2 NT5E ADGRE5 IGSF8 ATP6AP1 EXTL3 CRLF2 ADAM10 LRP8 GDF15 EDIL3 ICOSLG EFNB2 SLIT2 NRP2 GAA GALNT1 SLC1A5 PTPRF SLC29A1 BPNT2 MILR1 LNPEP LMBRD1 ATP6V0A2 TTC17 COL12A1 ST3GAL1 QSOX1 TGOLN2 BTN3A3 LAMP2 IL17RA ITGB3 DSG2 EGFR TPP1 PTPRM CSPG4 SLC17A5 AGRN CD59 NECTIN1 INSR PANX1 CREG1 SLC46A1 CTSC COLGALT1 PRSS23 IGFBP3 IFNGR1 ADAM17 CRELD2 RNF149 FAS TFPI CD276 PGAP6 SORT1 RCN3 MGAT4B TLR3 MAN2A2 CPA4 ADGRG6 SLC2A1 MSLN KIAA1549 SUMF1 EXTL2 TPBG SPINT2 NPTN MICA PLTP NOMO2 TMEM181 CTSA GFRA1 ITPR1 CD47 LRP11 BMP1 THBS1 NCSTN MICB PTPRK CLMP SIRPA PLOD2 LEPR CLU QSOX2 PLAT CTSL IGF2R EXT1 TNC RFNG TNFRSF1A MPZL1 ANTXR1 ANO6 TMEM87A AHSG SCARB2 CRTAP MCOLN1 CSGALNACT1 EXT2 LRP5 GNS IFNAR2 RNF13 TMEM131 PLXNB1 NRP1 GOLIM4 LAMC1 FAT1 HSPG2 PLXNA1 CNNM2 LIPA GBA1 HS2ST1 SLC39A10 CANT1 CXADR SLC7A1 LDLR SCAP BST2 SLC43A3 CHSY1 CD82 LAMA5 MEGF9 TSPAN15 TIMP3 SLC39A6 LTBR TMED9 TIMP1 PCDHGB1 RAET1L MAN2B2 SLC8B1 LAMA3 GOLM1 PLXNB2 FGFRL1 LY75 ITGA6 NAGA ATRN CDCP1 GCNT2 PLOD1 ATP1B3 CPD CD58 APMAP IGF1R ALPP HGSNAT LRP1 ITGA5 LAMP1 NCAM2 FST B4GALT3 M6PR SUSD2 TNFRSF19 OGN SLC39A14 TSPAN3 VASN LOX TSPAN8 PLOD3 CPVL ABCA1 IL17RD L1CAM TFRC P4HA2

Column: ac5c05944_si_002.xlsx-S1f-Unnamed_1
Genes (457): CHST6 FLT1 DSG2 GFRA1 ANO6 SLC2A13 ATP1B2 ADAM9 BPNT2 LAMA4 CD40 ITGB1 PCDHGC3 MFGE8 CADM4 PLOD1 SLC7A1 APLP2 FAT4 PRSS23 SCARF2 CLMP EPHB2 FRAS1 PACC1 ITGB5 CDCP1 EOGT HSP90B1 TIMP1 ADGRA3 PTPRK HPX TMEM106C SEMA4C SLC39A10 ATP1B1 POGLUT1 CHSY1 PSAP WNT11 ATP1B3 HEG1 GALNT11 FSTL1 MAN2A2 INSR TSPAN3 LAMA3 OSTM1 ADAM22 FLT4 LEPR SDK1 HEXA PTK7 DCBLD1 MAN2B1 COCH ST3GAL1 ACE ULBP2 MME LDLR THSD4 CELSR2 LRP10 MPZL2 TMEM181 FAT3 NAGLU LMBRD1 CADM1 TYRO3 NRP2 LRP11 GXYLT2 PPIB ITGA4 QSOX2 PLXNA1 PTGFRN LRP12 OGN ADAM15 PODXL2 HYOU1 WNT5A SLC46A1 FZD9 TENM3 EMC1 LRP1 TFRC DCHS1 CD55 LOX PLXNA3 TGFB1 KIAA0319L ENPEP ATRN MBTPS2 SORL1 EFNA3 RCN1 MCAM FGFRL1 TSPAN6 LRP2 TENM1 GOLM1 SUSD5 TXNDC5 P4HA1 CD82 SCN4B PLTP NCR3LG1 IFNAR1 DGCR2 GNPTAB SLC1A5 LAMP2 IL17RD IGF2R HLA-C PCDH17 CPVL FREM2 TMEM131 PCDHGA10 CELSR1 SIDT2 ENPP1 PTPRM CTSV CLU M6PR GLG1 TMEM132A GUSB PLPP2 NPTN NPC1 NEO1 P2RX4 MAN2B2 BMP2 VCAN SIAE GNS CNTN1 PTPRF ACP3 SORCS3 CTSD GXYLT1 NAGPA TMEM67 TM9SF1 COLEC12 VSTM4 AHSG CRELD2 THSD7A CALU RFNG CANT1 LAMB1 ITGA5 PDIA3 FUCA2 SIGLEC6 ARSK GLB1 EFCAB14 CREG1 TTYH3 CTSC NCAM1 NTN1 PCDH7 ASPN MERTK CPM DSC2 ITGAV ABCA1 BTD ADGRB3 ATP6AP1 RTN4R TPP1 ACP2 C1orf159 CLDND1 ALPL IKBIP ANTXR1 BSG TMEM132E LGMN EFNB2 NBL1 NID2 EPHA2 TMEM87A ST6GALNAC4 CD63 JAM2 KIT SEMA3E SEMA4G SCAP TFPI2 UNC5B CPD IGF1R NRCAM CACNA2D2 GLA GOLIM4 STC1 FGFR2 DISP1 SLC8B1 APMAP TPBG NLGN1 PPT1 ITGA6 GBA1 ADAM17 CD44 FGFR3 IL6ST TIE1 SLC39A6 LAMA5 DSG3 NT5E SLIT2 PLXNB2 LAMA2 LAMA1 NCSTN MEGF8 SUMF1 TLR3 DPP4 GLT8D1 NOMO2 LRRC4B TMEM87B FUCA1 ECM1 ERBB2 C19orf38 MGAT5 PLXND1 POFUT3 HGSNAT PLBD2 IGFBP3 GGT1 P3H1 EMILIN3 ITGA2 PLAT PCDH20 GOLM2 TGOLN2 PLXNB1 FKBP7 ADGRG6 IGSF3 PLD3 PCDH19 FAS TNFRSF11A NCAM2 MET SPPL2B ITGA3 SERPINH1 HSPG2 LIPA QSOX1 GPC1 GGH ADAM10 WFS1 MDGA1 UST CACNA2D1 CD70 TNFRSF19 MAN2A1 LRRTM4 CEACAM5 AMOT PIGS PLOD3 SMO ECE1 IFNGR1 EGFLAM LRP8 RAET1G MEGF10 ICOSLG FGFR1 EXTL3 TIMP3 SLC44A5 NOTCH1 BTN3A3 LRIG1 NECTIN1 OS9 PRKCSH SERPINI1 CLCN5 MIA3 ADGRE5 PTPRJ RNASET2 SDK2 LNPEP GALNT5 ERO1A ICAM5 NFASC ACVR2B AGRN GRN SLIT1 CEMIP2 ALCAM PTPRG RXYLT1 CSPG5 CSPG4 PIEZO1 CTSA LRP5 CNNM4 LAMP3 CD47 NRP1 TM9SF3 LTBR LSAMP TNFRSF9 GAA ENTPD7 TMED9 SLC44A2 SIL1 LIFR MRC2 COL6A1 SLC29A1 TWSG1 CHST3 SCARA3 ICAM1 CD302 B3GALT6 KIRREL1 PCSK5 EPCAM ADAM11 SLC6A15 ARSB ADAMTS15 IL4R SUN2 LCN2 IGSF8 PRNP PLAU NOTCH3 MOXD1 BMPER CTSL TMUB1 SLC22A5 SLC39A14 GLMP GGT5 ADAMTS1 KIAA1549 SEZ6L2 PCDH9 VASN TFPI ROR2 IL17RA IFNAR2 GFRA2 SLC4A7 HS2ST1 OSMR ADGRL2 FBN2 CPQ EXTL2 MICA RNF149 SLC3A2 GALNT1 CD59 CHST7 CR2 FAM234B P4HA2 FAM171A2 LARGE2 LAMP1 PGAP6 FKBP10 C11orf24 CTSF LGALS3BP SCARB2 LRFN1 ERFE CRELD1 SLC15A4 LAMB2 PTPRD SEMA6A ENTREP3 ITGA1 CD109 THBS1 TOR1AIP2 FAT1 EDIL3 ATP6V0A2 CD276 PTPRS ST3GAL4 COQ9 EPHA3 LAMC1 PLXNA2 CD34 SSR2 RAET1L CHST12 TSPAN13 NAALAD2 MPZL1 TMEM179B

Column: ac5c05944_si_002.xlsx-S1g-Unnamed_1
Genes (370): SUMF1 NT5E SLC2A1 TM9SF3 GLG1 LDLR PCDHGB2 ST3GAL4 MRC2 TFPI2 PCSK7 LAMP1 NCR3LG1 TMEM87A NCLN P2RX4 OSMR EXTL3 ATP1B3 BMP1 CRELD2 CSGALNACT1 PLA2G15 CADM4 CNNM4 CDH17 HLA-C PCSK5 RNF13 SYPL1 PLXNA3 PTPRS CDCP1 SLC8B1 PLXND1 PTPRH WNT5A GAA ATP1B1 ANO6 STIMATE LAMP2 B4GALT3 NRCAM H6PD MAN2A2 DCBLD1 FAM171A2 PIEZO1 CD44 ATRN PLPP2 MME NRP1 WFS1 GLT8D1 PIGS CD276 ITGB3 BPNT2 LRP1 PGAP6 EPHA2 ITGB1 CTSD VASN CPD IL6ST GDF15 ANGPTL4 SLC15A4 PLPP3 ITGA4 LAMA3 SDK2 CADM1 SERPINH1 SEMA4C LOC102724197 ADGRE5 SLC3A2 GALNT18 PLBD2 GRN GCNT1 ENTPD7 SERPINE2 CD40 GAL3ST1 NPC1 LRRC8A FKBP10 COL7A1 JAG1 LNPEP GPC1 NBL1 SLC11A2 NPR2 INSR P3H3 MELTF ENPEP PTK7 CD46 TMEM87B FAT4 F3 MOXD1 DGCR2 TNC CALU KIAA0319 ASAH1 SPPL2B TGOLN2 SIRPA TSPAN15 CD58 GUSB TTYH3 MAN2A1 CHST3 PLXNB2 NEO1 PRNP TMEM181 MCOLN1 GOLM1 PCDHGB5 CLDND1 ITGA1 ITGA6 AGRN P3H4 CTSL GNS NRP2 CRIM1 TOR4A MICA CHST7 P4HTM TSPAN13 SDK1 PTPRK GNPTAB FUCA1 KIAA1549 EPHB2 CLU SLC1A5 CTBS TMEM106C SORCS2 PLXNB1 BTN3A3 CDH2 CLEC2B PDIA3 L1CAM HSP90B1 FN1 KIRREL1 IKBIP CEMIP2 PLOD3 NOTCH2 RAET1G MPPE1 QSOX1 GOLIM4 PRCP LGALS3BP ITGA5 NOMO2 MERTK LIPA MEGF8 TPBG SLC39A14 EOGT M6PR IGF2R BSG PTPRJ LAMP3 ACHE TMEM179B RNF149 ECE1 TLR3 MGAT5 CD109 PACC1 RAET1L ERAP2 SLC39A10 HPX TIMP1 PLTP IGFBP3 PTPRM LRP8 FAT1 ADGRG2 TSPAN6 PLOD1 P3H1 MET LY75 LTBR HSPG2 LAMB2 LAMA5 CSF1 MAN2B1 AHSG CTSA GPNMB FUCA2 SIL1 EFNB2 ICAM1 RXYLT1 ERLIN1 NAGLU ENPP1 SLC39A6 COLGALT1 LMBRD1 DPP4 PSAP NAALADL2 SLC44A2 CACNA2D1 LAMC1 MIA3 CD59 PTPRD GLMP CD82 EXT2 SLIT2 BCAM GOLM2 GFRA1 TPP1 TM2D3 PXDN PPIC CHST12 IGSF3 MFGE8 LAMA4 NCSTN ITGB5 PCDHGC3 HLA-B PTGFRN CPM PLOD2 PTPRG ICAM5 IL1RAP CD47 CP VSIG10L IL4I1 OSTM1 ITGA3 FAS CHST11 SCAP ST3GAL1 GLA APMAP ADAM17 ADORA1 ABCA1 NPTN TSPAN3 ANPEP CPVL RFNG ITGA2 QSOX2 ADAM10 TFRC MILR1 PODXL2 KIAA0319L TFPI ICOSLG VSIG10 SEZ6L2 P4HA2 HYOU1 ATP6AP1 IGSF8 CD63 GALNT11 CNNM2 SLC46A1 VCAN CTSC SMO CDH6 LAMB1 PPT1 SLC2A13 CELSR1 SLC22A3 PVR PTPRF MINPP1 PRKCSH PON2 PCDH9 TENM3 TNFRSF9 CCDC126 TMEM67 B3GALT6 PCDHGA6 CLPTM1L GLB1 POGLUT1 PLD3 SIDT2 CD70 CLMP GBA1 ANTXR1 DSG2 ACP2 ADGRL2 ALCAM RNASET2 THBS1 LRP12 CXADR CNTN4 PODXL ASPH RTN4R DISP1 P4HA1 MDGA1 CD55 EGFR SLC4A7 EFCAB14 IL17RA THBD RCN1 EXT1 MPZL1 GGT1 ITGAV CREG1 MBTPS2 SIAE CRELD1 NID2 FGFRL1 GXYLT1 MST1R SORL1 UST
